Paper: PMC13665701
Gene lists read by software from the paper's tables and supplementary files (Rummagene). Names were converted to human gene symbols, whatever the organism studied; row order is not kept.

Column: IRNF_A_2729639_SM5892.xlsx-Table_S1-Unnamed_17
Genes (1156): A2ML1 AARS1 ABCC1 ABCC12 ABHD16B ABHD17A ABHD8 ABT1 ACBD3 ACIN1 ACSF2 ACSM2B ACTG1 ACTN2 ADAD2 ADAM11 ADAM20 ADAM33 ADAM8 ADAMTS5 ADAP2 ADARB2 ADCK5 ADGRG4 ADO ADORA3 ADPRH ADSS1 AGAP9 AGGF1 AGTPBP1 AHNAK2 AIFM2 AKAP12 AKAP14 AKIRIN1 AKR1B1 ALDH18A1 ALDH1A1 ALPP ALYREF AMDHD1 AMOTL1 AMT AMY1A ANAPC13 ANKRD13A ANKRD13D ANLN ANO10 ANP32E AP2S1 APBB1 APPL2 APTX AQP3 ARAF ARF3 ARHGDIA ARHGEF18 ARHGEF25 ARHGEF3 ARL13B ARL4D ARL6IP1 ARL9 ARMCX6 ART3 ART5 ARV1 ASB1 ASB11 ASB9 ASCL4 ASIC2 ASRGL1 ATL3 ATOSA ATOSB ATP13A3 ATP13A4 ATP2B2 ATP4A ATP5PO ATP6V1E1 ATP6V1F ATP6V1G1 AZIN1 BACH2 BAIAP2L2 BBIP1 BCAM BCL3 BCLAF1 BCO2 BFAR BID BIRC5 BLM BLOC1S5 BNIPL BOC BRPF1 BST1 BTBD8 C10orf62 C10orf88 C16orf54 C19orf81 C1S C1orf122 C20orf141 C21orf91 C22orf39 C5orf22 C5orf47 C6orf118 C6orf89 CA13 CA5A CABLES1 CACNA1B CACNA1C CAGE1 CAMKV CAPS2 CASKIN1 CASP2 CASP8 CBLL2 CBLN1 CBS CCDC12 CCDC13 CCDC8 CCDC86 CCDC90B CCDC93 CCNT1 CCS CCT2 CD14 CD19 CD200R1L CD248 CD58 CDC14A CDC27 CDC5L CDCA3 CDCP1 CDK14 CDK5R2 CDKL5 CDKN1A CDS2 CDX4 CENPC CENPN CETN2 CFAP61 CFAP92 CFD CHADL CHEK1 CHL1 CHRAC1 CHRNA7 CIB3 CIMIP2A CIMIP6 CKAP2 CLCA1 CLDN20 CLK1 CLMP CLOCK CLPSL2 CMIP CMTM2 CMTR2 CNN2 CNOT6 COCH COMMD10 COPS4 COPS7B COQ5 CORO2A COX7A2 CPA4 CPEB2 CPLX3 CRACD CREBL2 CREBZF CRP CRYBA1 CSN1S1 CSPG5 CSRP2 CSTF2 CTAG1A CTAG1B CTH CTRL CTSG CTSS CTSW CXADR CXCL14 CYB561D1 CYBA CYP1A2 CYP26A1 CYP2A13 CYP2D6 CYP2R1 CYP3A7-CYP3A51P CYP4F12 CYP7B1 CZIB DAAM2 DACT2 DAGLB DCAF11 DCAF8 DCUN1D3 DDHD1 DDX19B DDX41 DENND5A DEUP1 DHH DHRS7 DHTKD1 DHX30 DHX33 DIO1 DIP2B DLX2 DLX3 DNAI2 DNASE2B DND1 DNER DNMT3L DPF2 DPPA3 DPPA5 DPY19L3 DRD3 DTNA DUSP11 DUSP14 DYDC2 DYNLT2B EBF1 ECE1 EFCAB3 EGFL7 EGFL8 EHD3 EIF2B2 EIF2B5 EIF4E2 EIF4H ELF1 ELF3 ELOB ELOVL7 EMC7 EMILIN2 ENO1 ENO4 EPB41L4A EPB41L4B EPHA8 EPRS1 ERLIN1 ESAM ETS1 EVPLL EXD2 EXOC6 FABP3 FABP6 FAF1 FAM135A FAM153A FAM161A FAM181A FAM20B FAM219B FAM222A FAM43B FAM9B FAM9C FARP1 FBP2 FBXL13 FBXO4 FBXO41 FBXO6 FBXW10B FBXW2 FCAR FDCSP FDX1 FDX2 FGD2 FGF20 FGF3 FKBPL FLNB FLRT3 FNBP1L FOSL2 FOXD4 FOXH1 FOXL2 FOXR2 FRMD7 FRRS1 FRZB FTCD FYB2 FZD4 FZD7 G6PC2 GABRB3 GABRD GABRQ GAGE12J GASK1B GATA1 GATM GFPT2 GIN1 GJA5 GLB1 GLB1L GLDN GLI3 GLRX GLT8D2 GNA11 GNAI3 GNB2 GOLGA6A GORAB GOT2 GPBP1 GPR33 GPR55 GPR61 GPRIN2 GRIN1 GRIN2D GRK3 GRM8 GRTP1 GSTA3 GSTCD GSTM5 GTF2IRD2B GTF3C5 GTPBP1 GUCA2A GZMK H1-3 H2AC14 H2BC21 H2BC9 H4C1 HAO1 HAUS2 HAUS4 HCK HCRTR1 HDAC4 HDAC5 HDGFL2 HELQ HEPACAM HERC2 HEXD HIBCH HNRNPC HNRNPLL HNRNPUL2 HOATZ HOPX HPGD HROB HS6ST3 HSD17B10 HSPA1A HSPA1L HSPB3 HSPD1 HSPH1 HTR3A HTR5A HTR7 ID2 IFFO1 IFI27L2 IFIT2 IFNA21 IFT56 IFT74 IFT88 IGFBP6 IGSF23 IKBKE IL12RB2 IL17REL IL20 IL22RA2 IL23R IL4I1 ILK INAFM1 INCA1 INF2 ING3 ING4 INS-IGF2 INTS9 IP6K2 IPO11 IPO4 IQGAP3 IQUB IRF2 IRS4 ITGA2B ITGB1BP2 ITLN2 ITPR1 JAG2 JCAD JRK JUN KATNAL1 KBTBD8 KCNA6 KCNJ6 KCNMA1 KDELR2 KIAA1549 KIF23 KIF25 KIF27 KIF2C KIR3DL1 KLHL24 KLHL38 KLHL42 KLHL9 KLRF1 KREMEN2 KRT1 KRT222 KRT34 KRT40 KRT82 KRT85 KRTAP10-4 KRTAP19-6 KRTAP21-1 KRTAP5-8 KRTAP6-2 L1TD1 LAGE3 LANCL1 LARP4 LAS1L LCAT LCE3E LCE4A LDHB LETM2 LHFPL2 LIAT1 LILRA6 LIN37 LINS1 LIPH LMO4 LONRF2 LPAR6 LRRC30 LRRC37A LRRC40 LRRC52 LRRC8B LRTM1 LRTOMT LSM6 LY6D LY75 LYPLA1 LYRM2 LYST MAGEA1 MAGEA9 MAGEA9B MAK16 MANBA MANEA MANF MANSC1 MAP1LC3B2 MAP2K3 MAP3K7 MAP6D1 MAPK10 MAPK4 MAPK8IP3 MAPT MARK2 MASTL MATN1 MBD1 MED12 MED30 MED31 MED6 MEF2C MEIS3 METTL15 MFAP2 MMD MOB2 MOK MORC3 MORN1 MORN2 MORN5 MPP2 MRFAP1 MRM3 MROH6 MRPL3 MRPL30 MRPL45 MRPS12 MRPS24 MS4A5 MSL3 MSR1 MSRB3 MT1G MTERF2 MTR MUC22 MX2 MYF6 MYH2 MYL11 MYL6 MYLIP MYMK MYO19 MYO1E NAA50 NADK2 NANOS3 NAP1L2 NARS2 NAT10 NAT2 NCAN NCSTN NDST4 NDUFAF1 NDUFB11 NDUFS4 NEDD9 NEK11 NELL1 NEUROD6 NFS1 NHSL3 NIBAN1 NINJ2 NIP7 NIPAL4 NOCT NOD1 NOS1AP NOX5 NOXO1 NOXRED1 NPEPPS NPHP4 NPIPA5 NPL NPPC NR1I3 NRBF2 NRF1 NSD1 NSD2 NTAN1 NTAQ1 NTSR2 NUP107 NUP155 NUP205 NUPR1 NXT2 ODF2L OGFOD1 OGFOD3 OLFM3 OPN1MW OR10G4 OR10H3 OR10H4 OR11H1 OR11L1 OR1L4 OR2B2 OR2F1 OR2G3 OR2T2 OR4D10 OR4D9 OR4E2 OR4Q3 OR4X2 OR51D1 OR51L1 OR51M1 OR51V1 OR52I2 OR52M1 OR56A5 OR8I2 OR9A4 ORMDL3 OTOA OTOF OXR1 P2RY10 PAAF1 PABIR2 PAFAH1B1 PAIP2 PAN2 PANK2 PARG PARP16 PASK PAX8 PCDH11Y PCDH20 PCDHA10 PCDHB15 PCDHGA6 PCDHGA7 PCDHGA8 PCID2 PCSK1N PDCD1LG2 PDCL3 PDE3A PDE5A PDE8B PDK1 PDK2 PDRG1 PDZD11 PEX1 PFDN2 PFDN4 PFKFB4 PGAM1 PGAP4 PGBD4 PGD PGK1 PHC3 PHLDA1 PI15 PIK3C2A PIMREG PIPOX PITX1 PITX3 PKDREJ PKP4 PLCE1 PLEKHA1 PLEKHA5 PLEKHG4 PLEKHG5 PLLP PLPP1 PLPPR1 PLXNC1 PMAIP1 PNPLA3 POGLUT1 POLA1 POLR2J2 POLR2K POMK POTEG POU2AF3 POU3F4 POU4F1 POU5F1B PPA1 PPARA PPAT PPIAL4F PPIL6 PPP1R3F PPP2R1A PPWD1 PRKAR1A PRKDC PRMT5 PRMT7 PROC PROP1 PROS1 PROX1 PROZ PRR11 PRR19 PRR4 PRR7 PRR9 PRRT2 PRSS12 PRXL2A PRXL2C PSCA PSMC6 PTGER2 PTGER4 PTK2 PTK2B PTPN1 PTPN22 PTPRCAP PTPRF PTPRK PUM1 QDPR QKI RAB5IF RAB6A RABEPK RAD21 RAG1 RAI1 RASA4B RBFOX1 RBFOX3 RBL2 RBM10 RBM5 RCN2 RCOR3 RDH14 REEP4 RESF1 RETN REXO1 RGL2 RGMA RGS1 RGS12 RGSL1 RHO RIMBP3C RIT1 RLN3 RNASEH2B RNF10 RNF103 RNF113B RNF130 RNF139 RNF186 RNF213 RNF217 RNF41 RNF43 RNH1 RO60 ROCK2 ROS1 RPF2 RPL13 RPL28 RPL35A RPL36AL RPL41 RPP40 RPRML RPS20 RPS25 RPS28 RPS6KC1 RRM2 RSPO1 RSPO4 RSPRY1 RSU1 RXRG S1PR1 SALL1 SALL4 SAMD1 SAMD4A SAMD7 SAMD9L SAMTOR SAP30L SASS6 SCAF8 SCARA3 SCD SCGB1C1 SDC1 SDCCAG8 SDR9C7 SEC22A SEC24D SECISBP2L SELENON SELENOT SELL SELP SEPSECS SERTAD1 SF3A1 SGO1 SH2D4A SH3D19 SHF SHISA8 SHOX2 SIAH2 SIGLEC9 SIRPA SLA2 SLC16A6 SLC17A5 SLC18A3 SLC1A7 SLC22A5 SLC22A7 SLC25A11 SLC25A15 SLC25A25 SLC25A31 SLC25A39 SLC25A53 SLC27A4 SLC30A3 SLC35A5 SLC35H1 SLC38A8 SLC52A3 SLC5A11 SLC6A19 SLC6A20 SLC7A1 SLC7A2 SLC7A6OS SLFN14 SLITRK1 SLPI SMAD2 SMAGP SMARCA4 SMARCE1 SMC3 SMCO3 SMG8 SMIM21 SMIM5 SMPD1 SNAP25 SNF8 SNRPB SNRPD1 SNTB1 SNTG2 SNU13 SNX31 SOD1 SORCS2 SOS2 SOST SOWAHC SOX4 SPA17 SPANXB1 SPANXN3 SPATA17 SPATA21 SPATA24 SPATA31D3 SPATA31F1 SPATA6 SPCS3 SPDYA SPEM1 SPG7 SPINK2 SPIRE1 SPMIP2 SPN SPNS1 SPO11 SPON2 SPRR1A SPRR1B SPRR2A SPTLC2 SPTLC3 SPZ1 SRCIN1 SRSF4 SRSF5 SSR4 SSTR2 ST3GAL1 STARD10 STARD7 STK11 STK17A STK26 STK32A STK32C STK36 STK4 STMP1 STPG3 STRBP STRC STT3B STX1A STX2 STXBP1 SUFU SUPT4H1 SURF2 SURF4 SVEP1 SYCE2 SYNE3 SYNGR4 SYS1 SYT4 SYTL3 TACC3 TADA1 TADA3 TAF10 TAF11 TAF9 TAFA3 TAGLN2 TALDO1 TANGO6 TARBP1 TASOR TBC1D8 TBCA TBPL1 TCF12 TCL1B TCTA TEAD3 TEKT4 TENT4B TFAP2C TFDP2 TGIF1 TGM1 TH THADA THAP4 THOC7 TIGD4 TIMM10 TIMM17B TIMM21 TINF2 TLR5 TM2D1 TM7SF2 TMCO6 TMED5 TMED6 TMEM114 TMEM134 TMEM186 TMEM202 TMEM245 TMEM255A TMEM31 TMEM38B TMEM67 TMEM74B TMEM86B TMEM9 TMEM9B TMLHE TMX2 TNFSF12-TNFSF13 TNFSF14 TNFSF18 TNFSF9 TNIP1 TNIP3 TNPO2 TNS1 TOMM34 TOMM6 TOR1AIP1 TPBG TPGS2 TPP1 TPPP TPSG1 TRAPPC11 TRAPPC3L TRAT1 TRHR TRIM41 TRIM43 TRIM69 TRIML1 TRMT1 TRMT10C TRPC4 TSC2 TSG101 TSPAN13 TSPYL1 TTC3 TTC4 TTC9C TTK TTLL12 TTLL2 TUBA4A TUT4 TWIST1 TXNL4A TYSND1 UBA6 UBE2F UBE2R2 UBE3A UBR5 UCP2 UGGT1 UGT2B7 UGT3A2 UHRF1 ULBP3 UNC5C UPF3B UPK2 URM1 USP19 USP20 USP21 USP34 USP48 USP6NL USP9Y VAMP4 VANGL2 VGLL2 VMA22 VPS26A VPS26B VPS26C VPS33B VWC2 WARS1 WDR26 WDR62 WDR70 WDR77 WDR82 WNT1 WNT6 WT1 YARS2 YEATS2 YTHDF1 YWHAQ ZBED6 ZBTB22 ZBTB35 ZBTB8A ZC3H11D ZDHHC12 ZFAND5 ZFP64 ZFR ZFYVE1 ZMAT3 ZMIZ2 ZNF197 ZNF263 ZNF292 ZNF347 ZNF354A ZNF384 ZNF385A ZNF404 ZNF408 ZNF454 ZNF524 ZNF547 ZNF552 ZNF556 ZNF568 ZNF586 ZNF600 ZNF613 ZNF623 ZNF638 ZNF639 ZNF653 ZNF668 ZNF676 ZNF705D ZNF727 ZNF765 ZNF813 ZNF844 ZNF865 ZNF879 ZNF91 ZNG1A ZRANB3 ZSCAN1 ZSCAN4 ZSCAN5A ZUP1

Column: IRNF_A_2729639_SM5892.xlsx-Table_S2-Unnamed_17
Genes (449): AADAT ABCA7 ACBD3 ACER3 ACTL10 ADAMTS19 ADAMTS7 ADAT1 ADCYAP1 ADH6 AFTPH AGAP5 AGTPBP1 AIM2 AKNAD1 ALG13 ALPL AMY1B ANAPC16 ANKDD1A ANKRD12 ANKRD34C AP1M2 APEX1 ARMH4 ASB13 ASB14 ASCC2 ATP5MC3 ATP6V0A2 ATP6V1A AUH AURKA BBC3 BBLN BBOX1 BCL3 BLOC1S4 BORCS8-MEF2B BTK C11orf58 C22orf39 C2orf15 C9orf153 C9orf40 CA3 CANT1 CAPN7 CCDC126 CCDC86 CCDC9B CCIN CCN5 CCP110 CCSAP CD163L1 CDC42BPG CDC42EP3 CDCA4 CDH26 CDK5RAP2 CDKL1 CDX4 CENPU CFAP299 CFAP70 CFHR5 CHI3L2 CHRAC1 CIAO3 CIMIP2C CLDN16 CLPP CNPY3 CNTNAP4 COL11A1 COL20A1 COPS4 COX4I2 CPPED1 CREBBP CSRNP1 CTCFL CTDSP2 CTNNBL1 CUTC CWC15 CXCL11 CXCL13 CXXC4 CYP3A7-CYP3A51P DACT1 DBF4B DEFA6 DENND5A DHH DIS3L DLX4 DNAJB13 DNAL1 DOCK7 DZIP3 EAF1 ECHDC1 EFCAB7 EFHD1 ENTPD7 ENTREP3 EP300 EPHA8 EPS8 ERAP1 ERVMER34-1 EXOSC3 FAM177B FAM234A FATE1 FCMR FCRL2 FEM1B FKBP11 FLG2 FNDC7 FOLR2 FOXD2 FOXI2 FOXP2 FRA10AC1 FRMD7 FUBP3 FXN FYB1 GABRQ GAL3ST1 GAREM2 GATA5 GATAD2B GBGT1 GCH1 GIGYF2 GJD4 GKN2 GLMN GNAI1 GNL2 GNPDA2 GOLPH3 GOLT1A GPR82 GPX8 GTF3C5 GTPBP2 H2AB3 HAUS3 HECTD2 HEPACAM2 HEY2 HHIP HHIPL2 HIBCH HIKESHI HLA-DRA HNRNPA1L2 HNRNPD HNRNPUL1 HOXC11 HOXC12 HOXC5 HPCAL1 HPSE HSD17B6 HSF5 HSP90AB1 HTT HYLS1 ICAM4 ICOS IFIH1 IGF2BP1 IGF2BP3 IGFALS IL12RB1 IL17RE IL23R IMPA1 IREB2 ITM2A KAT7 KCNC2 KCNC4 KDM4C KIF23 KIF5C KIR2DL3 KIRREL2 KLHL24 KLLN KRT4 KYAT3 LCE1A LCE3E LCK LILRA2 LIPE LLPH LMAN1 LMTK2 LRRC36 LY75-CD302 LYSMD1 MAB21L2 MARK2 MARVELD3 MAST1 MASTL MBP MCM6 MEAK7 MED16 MED30 METTL18 METTL2A MICAL3 MINDY2 MOBP MORC3 MPC1 MRM1 MRPL42 MRPS26 MRPS9 MRRF MSR1 MTG2 MUC7 MYBPC2 NAA50 NAV3 NDRG1 NDUFAF4 NDUFB11 NECTIN2 NF1 NFKBIA NFYB NHLRC3 NKAIN2 NLRC5 NLRP10 NME1-NME2 NPC1 NPIPA5 NTF4 NUPR1 NXPE2 OAS2 OPRL1 OR10S1 OR10Z1 OR2AG1 OR4A5 OR52E4 OR52K1 OR9I1 OR9Q1 P2RY13 PABPC1L2B PAFAH2 PAIP2 PAPOLG PARP9 PCDHAC2 PCGF3 PCNX3 PCP4 PCSK1 PCSK5 PDE3A PDE4A PDE6A PDHA2 PDK4 PEAR1 PFKFB2 PGLYRP4 PHAF1 PIAS4 PILRB PIP5K1A PLBD1 PLEKHG4 POGZ POLR1C POLR2D PPIF PPP1CB PPP2R3A PRDM6 PRKACA PRR21 PRRC1 PSIP1 PSMB9 PSMD4 PTPN23 PTPRS PYGO1 RAD21L1 RAD52 RAN RANBP1 RAX2 RBMS1 RC3H1 RCN1 RELN RGS6 RHBDL2 RICTOR RMND5B RNASEH2B RNF146 RNF167 RNF17 RNF26 ROS1 RPL11 RPL14 RPL39 RPL7L1 RPS10-NUDT3 RPS16 RPS24 RPS6KB2 RSBN1 RSPH10B2 S100P SACK1D SAP18 SATB1 SCAMP5 SCARA5 SCIMP SCNN1A SDR39U1 SELENOO SEMA7A SEPTIN14 SETD4 SHD SHROOM4 SLC16A1 SLC17A5 SLC25A48 SLC30A5 SLC30A6 SLC35E2B SLC4A1AP SLC9C2 SLCO3A1 SLURP1 SMARCAL1 SNRPC SNTB2 SON SPACA9 SPAG17 SPATA31A1 SPDYE4 SPIDR SPIN2B SPIRE1 SPN SPRED3 SPRR1A STARD10 STAT3 SUGP2 SUV39H2 SUZ12 SYDE2 SYNDIG1L TADA2B TAF5 TAS1R2 TAS2R13 TAS2R9 TCEANC TCF7L1 TERF2IP TEX261 TEX55 TFDP2 TGFBRAP1 TGM1 TIGD4 TMEM17 TMEM185B TMEM192 TMEM59L TOX4 TP53INP1 TPSD1 TRAF3IP3 TRIM37 TRIM60 TRIO TRPC7 TSGA13 TSHR TTPA UBALD1 UBB UBE2D4 UBE2J1 UBE2L3 UGT2B11 UPP2 USP54 UTP15 VGLL3 VN1R4 VSIG2 VWCE WDR11 WDR74 WRAP53 XRCC5 ZAR1 ZBTB17 ZBTB22 ZC3H4 ZCCHC8 ZFYVE1 ZMYND19 ZNF207 ZNF282 ZNF304 ZNF343 ZNF345 ZNF446 ZNF519 ZNF563 ZNF628 ZNF639 ZNF653 ZNF682 ZNF765 ZXDC
